Gene lists read by software from the paper's tables and supplementary files (Rummagene). Names were converted to human gene symbols, whatever the organism studied; row order is not kept.

Genes (2446): AAAS, AAR2, AARS2, AASS, AATF, ABCB6, ABCB7, ABCD3, ABCE1, ABCF1, ABCF2, ABHD10, ABHD12, ABHD14B, ABT1, ACAA1, ACACA, ACAD11, ACAD9, ACADM, ACADSB, ACAT1, ACAT2, ACBD3, ACIN1, ACLY, ACO2, ACOT1, ACOT8, ACOT9, ACSL3, ACTA2, ACTB, ACTC1, ACTL6A, ACTN1, ACTR1A, ACTR2, ACTR3, ACTR5, ADAMTS1, ADAR, ADNP, ADRM1, ADSL, AEBP2, AFAP1, AFDN, AFG2A, AFG2B, AFG3L2, AGAP1, AGAP3, AGK, AGL, AGPS, AHDC1, AHR, AHSA1, AIFM1, AIMP1, AIMP2, AIP, AIRIM, AK2, AKAP1, AKAP11, AKAP12, AKAP13, AKAP8, AKAP8L, AKR1B1, ALAS1, ALDH18A1, ALDH1B1, ALDH1L2, ALDH2, ALDH3A2, ALDH5A1, ALDH9A1, ALDOA, ALG13, ALG3, ALKBH5, ALMS1, ALYREF, AMBRA1, AMFR, AMOT, ANAPC1, ANAPC11, ANAPC7, ANGEL2, ANK3, ANKFY1, ANKHD1, ANKRD11, ANKRD17, ANKRD27, ANKRD28, ANKRD54, ANKZF1, ANLN, ANP32B, ANP32E, AP1B1, AP1M1, AP2A1, AP2A2, AP2B1, AP2M1, AP3B1, AP3D1, AP3M1, APBB1, APRT, AQR, ARAF, ARCN1, ARF1, ARF4, ARF5, ARFGAP2, ARFGEF1, ARFGEF2, ARHGAP17, ARHGAP19, ARHGAP39, ARHGDIA, ARHGEF1, ARHGEF18, ARHGEF2, ARHGEF40, ARID2, ARID4A, ARID4B, ARK2N, ARL1, ARL8B, ARMC6, ARMCX5, ARRB2, ARVCF, ASCC2, ASCC3, ASH1L, ASH2L, ASNS, ASPH, ASPM, ATAD1, ATAD3A, ATAD3B, ATAD5, ATAT1, ATF7IP, ATG2B, ATIC, ATP1A1, ATP1B3, ATP2A2, ATP5F1A, ATP5F1B, ATP5F1C, ATP5IF1, ATP5MC2, ATP5MF, ATP5PB, ATP5PD, ATP5PF, ATP5PO, ATP6V0A1, ATP6V0C, ATP6V1A, ATP6V1B2, ATP6V1H, ATP8B2, ATXN10, ATXN2, ATXN2L, ATXN7, AUP1, AURKB, AXIN1, B4GAT1, BAG2, BAG3, BAG4, BAG5, BAG6, BAHCC1, BANF1, BARD1, BAZ1A, BAZ1B, BBS1, BBX, BCAS2, BCAS3, BCCIP, BCKDHA, BCLAF1, BCOR, BCORL1, BCR, BIRC6, BLVRA, BMS1, BOLA2B, BOP1, BPTF, BRAT1, BRCA1, BRCA2, BRCC3, BRD3, BRD4, BRIP1, BRIX1, BRMS1, BTAF1, BTF3, BUB1, BUB3, BUD31, BYSL, BZW1, C11orf58, C19orf25, C1QBP, C1orf52, C8orf33, CABIN1, CACYBP, CAD, CALM2, CALR, CALU, CAMK2D, CAMK2G, CAMSAP1, CAMSAP2, CAMSAP3, CAND1, CAND2, CANX, CAP1, CAPN1, CAPN7, CAPNS1, CAPZA1, CAPZA2, CAPZB, CARMIL1, CARNMT1, CARS1, CBX1, CBX2, CBX3, CBX4, CBX6, CCAR1, CCAR2, CCDC22, CCDC47, CCDC6, CCDC77, CCDC8, CCDC88A, CCDC97, CCNT1, CCP110, CCT2, CCT3, CCT4, CCT5, CCT6A, CCT7, CCT8, CD2BP2, CDC20, CDC27, CDC37, CDC42, CDC42BPB, CDC42EP1, CDC45, CDC5L, CDC7, CDC73, CDCA2, CDCA5, CDCA8, CDK1, CDK17, CDK2, CDK4, CDK5, CDK5RAP1, CDK5RAP2, CDK9, CDKAL1, CDKN2A, CDT1, CDYL, CELF1, CENPE, CENPF, CENPH, CENPT, CEP131, CEP164, CEP170, CEP170B, CEP290, CEP295, CEP350, CEP43, CEP55, CEP57, CEP70, CEP78, CEP95, CEPT1, CERS2, CETN2, CETN3, CFL1, CHAF1B, CHCHD6, CHD1L, CHD4, CHD6, CHD7, CHD8, CHEK1, CHEK2, CHERP, CHID1, CHORDC1, CHPF, CHPF2, CHTF18, CIAO2B, CIP2A, CKAP2, CKAP5, CKB, CKMT1A, CLASP1, CLASP2, CLGN, CLINT1, CLK3, CLN6, CLP1, CLPB, CLPX, CLTA, CLTC, CMAS, CNKSR3, CNNM3, CNOT1, CNOT10, CNP, COG3, COG4, COG7, COIL, COMMD2, COMMD4, COMT, COPA, COPB1, COPB2, COPE, COPG1, COPG2, COPS3, COQ8A, COQ8B, CORO1B, CORO1C, COX11, COX15, COX4I1, COX5A, CPNE3, CPOX, CPSF1, CPSF2, CPSF3, CPSF6, CPSF7, CPVL, CRBN, CRKL, CRTAP, CRTC2, CRTC3, CS, CSDE1, CSE1L, CSNK1A1, CSNK1D, CSNK1E, CSNK2A1, CSNK2A2, CSNK2B, CSTB, CSTF2, CTBP1, CTBP2, CTH, CTNNA1, CTNND1, CTPS1, CTR9, CTSB, CTTN, CTU1, CUL1, CUL2, CUL4B, CUL7, CUTA, CUX1, CWC27, CWF19L2, CXXC1, CYCS, CYFIP1, CYFIP2, DAP3, DARS1, DARS2, DAXX, DBR1, DCAF10, DCAF5, DCAF7, DCAF8, DCP1A, DCP1B, DCTN1, DCTN2, DCTPP1, DCXR, DDB1, DDHD2, DDOST, DDX1, DDX11, DDX17, DDX18, DDX19B, DDX20, DDX21, DDX23, DDX24, DDX28, DDX39A, DDX39B, DDX3X, DDX41, DDX42, DDX46, DDX47, DDX49, DDX5, DDX50, DDX51, DDX52, DDX54, DDX55, DDX6, DECR1, DENND2C, DENND4C, DENND6A, DEPDC1, DEPDC1B, DERL2, DGKE, DGKZ, DHCR24, DHFR, DHRS7B, DHX15, DHX16, DHX30, DHX33, DHX34, DHX36, DHX38, DHX40, DHX9, DIAPH1, DIAPH3, DIDO1, DIMT1, DIP2A, DIS3, DKC1, DLAT, DLD, DLST, DMAC2, DMXL1, DNA2, DNAAF10, DNAAF5, DNAJA1, DNAJA2, DNAJA3, DNAJB1, DNAJB11, DNAJB12, DNAJB2, DNAJB4, DNAJB5, DNAJB6, DNAJC10, DNAJC13, DNAJC16, DNAJC7, DNAJC8, DNM2, DNMT1, DNTTIP1, DNTTIP2, DOCK11, DOCK6, DOCK7, DPF2, DPM1, DPY30, DR1, DRG1, DSE, DSG2, DSN1, DSP, DSTN, DTL, DTWD2, DUS3L, DUSP11, DYNC1H1, DYNC1I2, DYNC1LI1, DYNC1LI2, DYNC2I2, DYNLL1, DYNLL2, DYNLRB1, DYNLT1, DYRK1A, DZIP1, E2F7, EAPP, EARS2, EBNA1BP2, ECD, ECHS1, ECI1, ECI2, ECPAS, ECT2, EDC3, EDC4, EEF1A1, EEF1A2, EEF1B2, EEF1D, EEF1G, EEF2, EEFSEC, EFTUD2, EHMT1, EHMT2, EIF1, EIF2A, EIF2AK4, EIF2B2, EIF2B3, EIF2B4, EIF2S1, EIF2S2, EIF2S3, EIF3A, EIF3B, EIF3C, EIF3D, EIF3E, EIF3F, EIF3G, EIF3H, EIF3I, EIF3K, EIF3L, EIF3M, EIF4A1, EIF4A3, EIF4B, EIF4E2, EIF4ENIF1, EIF4G1, EIF4G2, EIF4H, EIF5, EIF5A, EIF5B, EIF6, ELAC2, ELAVL1, ELOA, ELOB, ELP1, ELP2, EMC1, EMC2, EMD, EME1, EMILIN3, EMSY, EN2, ENAH, ENO1, EP400, EPB41L2, EPB41L3, EPB41L4B, EPB41L5, EPPK1, EPRS1, ERAL1, ERCC1, ERCC2, ERCC3, ERCC4, ERCC6, ERCC6L, ERF, ERH, ERLIN2, ERP44, ESCO2, ESD, ESF1, ESPL1, ESS2, ESYT1, ESYT2, ETFA, EXOC1, EXOC2, EXOC3, EXOC4, EXOC7, EXOC8, EXOSC1, EXOSC10, EZH2, EZR, FAAP100, FAF2, FAHD2B, FAM120A, FAM161A, FAM193A, FANCA, FANCD2, FANCI, FAR1, FARS2, FARSA, FASN, FASTKD3, FASTKD5, FAU, FBL, FBXL12, FBXL3, FBXO3, FBXO46, FDXR, FECH, FEN1, FHL2, FHOD1, FIBP, FIGNL1, FILIP1L, FIP1L1, FKBP1A, FKBP4, FKBP8, FLII, FLNA, FLNB, FLNC, FNBP4, FOXC1, FOXF1, FOXG1, FOXK1, FOXK2, FOXRED2, FPGS, FRG1, FTSJ1, FTSJ3, FUBP3, FUS, FXR2, G3BP1, G3BP2, G6PD, GADD45GIP1, GAK, GALK1, GANAB, GAPDH, GARRE1, GART, GATAD1, GATAD2A, GATAD2B, GATD1, GATD3, GBA1, GBF1, GCAT, GCDH, GCN1, GCSH, GDI1, GDI2, GEMIN2, GEMIN4, GEMIN5, GET4, GFM1, GFM2, GFPT1, GGH, GGT7, GID8, GIGYF2, GIPC1, GLA, GLDC, GLI3, GLO1, GLRX5, GLUD1, GLYR1, GMDS, GMPPA, GMPPB, GMPS, GNAS, GNB1, GNB2, GNL1, GNL2, GNL3, GNL3L, GOLGA2, GOLGA3, GOT2, GPATCH2, GPATCH4, GPATCH8, GPI, GPKOW, GPN1, GPN3, GPRASP2, GPX8, GRHPR, GRK6, GRPEL1, GRWD1, GSK3B, GSN, GSPT1, GSTP1, GTF2E1, GTF2F1, GTF2H1, GTF2H2, GTF2H2C, GTF2H3, GTF2H4, GTF2I, GTF3C1, GTF3C2, GTF3C3, GTF3C4, GTF3C5, GTF3C6, GTPBP1, GTPBP2, GTPBP3, GTPBP4, GTPBP6, GTSE1, GUF1, GUSB, H1-10, H1-3, H2AC18, H2AX, H2AZ1, H2BC18, H3-3B, H3C14, H3C7, H4C16, HACD3, HACL2, HADH, HADHA, HADHB, HASPIN, HAT1, HAUS1, HAUS2, HAUS3, HAUS4, HAUS5, HAUS6, HAUS7, HAUS8, HAX1, HBS1L, HCFC1, HDAC1, HDAC2, HDAC3, HDAC6, HDGFL3, HDHD5, HDLBP, HEATR1, HEATR6, HECA, HECTD1, HELLS, HELZ, HERC2, HEXIM1, HGH1, HIBADH, HIGD1A, HINT1, HIRA, HJURP, HK1, HK2, HLA-A, HLA-B, HLTF, HMGB1, HMGB2, HMMR, HMOX2, HNRNPA0, HNRNPA1, HNRNPA2B1, HNRNPA3, HNRNPAB, HNRNPC, HNRNPD, HNRNPF, HNRNPH1, HNRNPH2, HNRNPH3, HNRNPK, HNRNPL, HNRNPLL, HNRNPM, HNRNPR, HNRNPU, HNRNPUL1, HOOK1, HOOK2, HOOK3, HOXA10, HOXD11, HOXD13, HPRT1, HPS3, HPS6, HSD17B10, HSD17B12, HSD17B4, HSDL2, HSP90AA1, HSP90AB1, HSP90B1, HSPA14, HSPA1B, HSPA2, HSPA4, HSPA4L, HSPA6, HSPA8, HSPA9, HSPB1, HSPBP1, HSPD1, HSPE1, HSPH1, HTRA2, HTT, HUWE1, HYOU1, IARS1, IARS2, ICMT, IDH2, IDH3A, IDH3B, IDH3G, IFFO1, IFT172, IFT46, IGBP1, IGF2BP1, IGF2BP3, IGF2R, IK, IKBKG, ILF2, ILF3, ILK, ILKAP, IMMT, IMPDH2, INCENP, INO80D, INPP5K, INTS1, INTS12, INTS14, INTS2, INTS3, INTS4, INTS5, INTS6, INTS9, INVS, IPO11, IPO4, IPO5, IPO7, IPO8, IPO9, IQCB1, IQGAP1, IQGAP2, IQGAP3, IQSEC1, IQSEC2, IRAK1, IRF2BP1, IRS2, IRS4, ISOC2, ISYNA1, ITCH, ITPA, IWS1, JAK1, JMJD6, JPH1, JPT1, JRK, KANK2, KANSL2, KANSL3, KARS1, KAT2A, KAT5, KATNA1, KATNB1, KCMF1, KCTD10, KDM1A, KDM1B, KDM3A, KDM3B, KDM4B, KDM5C, KEAP1, KHDRBS1, KHNYN, KHSRP, KIAA0586, KIAA0753, KIAA1586, KIAA1671, KIF11, KIF14, KIF18A, KIF18B, KIF1A, KIF1B, KIF1C, KIF20B, KIF22, KIF23, KIF24, KIF2A, KIF2C, KIF3A, KIF5B, KIF7, KIFC1, KIRREL1, KLC1, KLHL11, KMT2A, KNL1, KNOP1, KPNA1, KPNA2, KPNA3, KPNA4, KPNA6, KPNB1, KPRP, KSR1, KTN1, L2HGDH, L3MBTL2, LAGE3, LANCL1, LAP3, LARP1, LARP4, LARP4B, LARP7, LARS1, LARS2, LAS1L, LBR, LCOR, LDHA, LDHB, LENG8, LGMN, LIMA1, LIMK2, LIN54, LIN9, LLGL1, LLGL2, LMAN1, LMNA, LMNB1, LMNB2, LONP1, LONP2, LPCAT1, LPCAT2, LRCH2, LRCH3, LRCH4, LRIF1, LRPPRC, LRRC40, LRRC41, LRRC47, LRRC59, LRWD1, LSG1, LSM14B, LSM4, LTA4H, LTN1, LTV1, LUC7L, LUC7L2, LUC7L3, LUZP1, LYPLA1, LYPLAL1, MACO1, MACROH2A1, MAD1L1, MAD2L1, MADD, MAEA, MAGED1, MAGED2, MAGED4, MAN1B1, MAP1B, MAP1S, MAP2K3, MAP2K7, MAP4, MAP4K4, MAP7, MAP7D1, MAP7D2, MAP7D3, MAP9, MAPK1, MAPKAP1, MAPKBP1, MAPRE1, MAPRE2, MARCKS, MARCKSL1, MARK1, MARK2, MARK3, MAST2, MAST3, MAT2A, MATR3, MBD3, MBOAT7, MCAT, MCCC2, MCM10, MCM2, MCM3, MCM3AP, MCM4, MCM5, MCM7, MCM8, MCM9, MCMBP, MCRS1, MDH1, MDH2, MDN1, MED1, MED12, MED14, MED19, MED27, MED29, MED9, MELK, MEN1, MEPCE, METTL13, METTL15, MFAP1, MFN2, MGA, MGME1, MICOS13, MICU1, MICU2, MIF, MIS18A, MIS18BP1, MKI67, MKLN1, MLF1, MLF2, MLLT11, MLST8, MMD, MMS19, MOGS, MON2, MORC2, MORC4, MORF4L2, MOV10, MPG, MPHOSPH10, MPHOSPH8, MRE11, MRI1, MROH1, MRPL10, MRPL11, MRPL12, MRPL15, MRPL17, MRPL21, MRPL27, MRPL28, MRPL3, MRPL37, MRPL38, MRPL39, MRPL4, MRPL40, MRPL41, MRPL46, MRPL49, MRPL50, MRPL53, MRPL9, MRPS10, MRPS12, MRPS15, MRPS16, MRPS17, MRPS18B, MRPS22, MRPS24, MRPS25, MRPS26, MRPS27, MRPS31, MRPS34, MRPS35, MRPS5, MRPS6, MRPS7, MRPS9, MSH2, MSH6, MSI1, MT-ATP8, MTA1, MTA2, MTA3, MTBP, MTCH2, MTCL2, MTFR1L, MTG1, MTG2, MTHFD1, MTHFD1L, MTHFD2, MTIF2, MTMR1, MTO1, MTOR, MTPAP, MTPN, MTR, MTREX, MTUS1, MTX2, MYBBP1A, MYBL2, MYCBP, MYCBP2, MYH10, MYH14, MYH9, MYL12A, MYL6, MYL6B, MYO18A, MYO19, MYO1B, MYO1C, MYO1D, MYO5A, MYO6, MYO9A, MYO9B, MZT2A, NAA10, NABP2, NACA, NAF1, NAMPT, NAP1L1, NAP1L4, NARS2, NASP, NAT10, NAV1, NBAS, NCAPD2, NCAPD3, NCAPG2, NCAPH, NCAPH2, NCBP1, NCDN, NCOR1, NDE1, NDUFA10, NDUFA6, NDUFA8, NDUFA9, NDUFB10, NDUFB4, NDUFS1, NDUFS2, NDUFS3, NDUFS7, NDUFV1, NEDD8, NEFM, NEK1, NEK4, NEK7, NEK9, NELFA, NELFCD, NELFE, NEMF, NET1, NEURL4, NF1, NFRKB, NFS1, NFXL1, NGDN, NIPSNAP1, NIPSNAP2, NISCH, NKAP, NKRF, NMD3, NME1, NME1-NME2, NME7, NMT1, NNT, NOC2L, NOC3L, NOC4L, NOL10, NOL11, NOL6, NOL9, NOLC1, NOM1, NOMO2, NONO, NOP14, NOP2, NOP53, NOP56, NOP58, NOP9, NPHP3, NPLOC4, NPM1, NPM3, NR2F1, NR2F2, NSA2, NSD1, NSF, NSMCE2, NSMCE3, NSMCE4A, NSUN2, NSUN5, NT5DC2, NTPCR, NUBP2, NUBPL, NUCLEOLIN, NUDC, NUDCD1, NUDT19, NUDT21, NUDT5, NUFIP1, NUMA1, NUMB, NUP107, NUP133, NUP153, NUP155, NUP160, NUP188, NUP205, NUP210, NUP214, NUP50, NUP54, NUP62, NUP85, NUP88, NUP93, NUP98, NUSAP1, NVL, NXF1, NXN, OAT, OBI1, OBSL1, OCRL, OFD1, OGDH, OGFR, OGT, OLA1, OPA1, ORC1, ORC3, ORC4, ORC5, OS9, OSBP, OSBPL11, OSBPL3, OSBPL8, OSBPL9, OSGEP, OSTC, P3H1, P4HA1, P4HA2, P4HB, PA2G4, PABIR2, PABPC1, PABPC4, PACS1, PAF1, PAICS, PAIP2, PAK4, PALD1, PANK4, PAPOLG, PARK7, PARP1, PARS2, PAXBP1, PAXIP1, PBRM1, PBX1, PBXIP1, PC, PCBP1, PCBP2, PCDH9, PCF11, PCGF1, PCGF6, PCID2, PCK2, PCM1, PCMT1, PCNA, PCNT, PCYT1A, PDCD11, PDCD2, PDCD2L, PDCD6, PDCD6IP, PDE12, PDE4D, PDHA1, PDHB, PDIA3, PDIA4, PDIA6, PDK1, PDLIM5, PDLIM7, PDS5A, PDS5B, PDXDC1, PDZD11, PEBP1, PECR, PELO, PELP1, PES1, PEX1, PFAS, PFKL, PFKM, PFKP, PFN1, PGAM1, PGAM5, PGD, PGK1, PGM1, PGM3, PGRMC1, PHB1, PHB2, PHC2, PHF3, PHF6, PHF8, PHGDH, PHLDB2, PHLDB3, PI4KA, PIGT, PIH1D1, PIK3R1, PIK3R2, PIK3R4, PIN1, PIP4P1, PIP5K1A, PIP5K1C, PITRM1, PITX1, PITX2, PJA1, PKHD1L1, PKM, PKN1, PKN2, PKN3, PKP2, PKP4, PLCD3, PLCH1, PLD1, PLD2, PLEC, PLEKHA5, PLEKHG4, PLEKHH3, PLK1, PLOD1, PLOD3, PLPP6, PLRG1, PLS3, PML, PNKD, PNN, PNO1, PNPLA6, PNPT1, POLA1, POLA2, POLD1, POLD2, POLD3, POLDIP2, POLDIP3, POLE, POLE2, POLE3, POLQ, POLR1A, POLR1B, POLR1C, POLR2A, POLR2B, POLR2C, POLR2E, POLR2G, POLR2H, POLR2J3, POLR3A, POLR3B, POLR3C, POLR3E, POLR3F, POLRMT, POM121C, POP1, POP4, PPA2, PPHLN1, PPIA, PPIB, PPIF, PPIH, PPIL2, PPIL4, PPM1F, PPM1G, PPP1CA, PPP1CB, PPP1R10, PPP1R7, PPP2CB, PPP2R1A, PPP2R2A, PPP2R5C, PPP2R5D, PPP4C, PPP6C, PPP6R1, PPP6R3, PPT1, PQBP1, PRC1, PRCC, PRDX1, PRDX2, PRDX3, PRDX4, PRDX5, PRDX6, PREB, PRIM1, PRIM2, PRKACA, PRKAG1, PRKAR1A, PRKAR2A, PRKCI, PRKCSH, PRKD2, PRKDC, PRMT1, PRMT2IP, PRMT5, PRORP, PROX1, PRPF19, PRPF3, PRPF31, PRPF38A, PRPF39, PRPF4, PRPF40A, PRPF6, PRPF8, PRPS1, PRPSAP1, PRR14, PRR14L, PRR5, PRRC2B, PRRC2C, PSAP, PSAT1, PSIP1, PSMA1, PSMA3, PSMA4, PSMA5, PSMA6, PSMA7, PSMB1, PSMB2, PSMB3, PSMB4, PSMB7, PSMC1, PSMC2, PSMC3, PSMC4, PSMC5, PSMC6, PSMD1, PSMD10, PSMD11, PSMD12, PSMD13, PSMD14, PSMD2, PSMD3, PSMD4, PSMD6, PSMD7, PSMD8, PSME2, PSME3, PSPC1, PTBP1, PTCD3, PTDSS1, PTOV1, PTPN13, PTPN14, PTRH1, PUF60, PUM1, PUS1, PWP1, PYCR1, PYCR2, PYCR3, PYGL, PYM1, QPCTL, QSER1, QTRT2, R3HDM4, RAB11FIP1, RAB11FIP2, RAB11FIP5, RAB14, RAB1B, RAB3GAP2, RABL3, RACGAP1, RACK1, RAD17, RAD50, RAD51, RAD51B, RAD51C, RAD54L2, RADX, RAE1, RAF1, RALGAPA1, RALGAPB, RALY, RAN, RANBP1, RANBP10, RANBP2, RANBP9, RANGAP1, RAPGEF6, RARS1, RARS2, RAVER1, RB1, RBBP4, RBBP5, RBBP6, RBBP7, RBFA, RBFOX2, RBM10, RBM12, RBM14, RBM15, RBM15B, RBM25, RBM26, RBM27, RBM28, RBM34, RBM39, RBM4, RBM42, RBM7, RBM8A, RBMX, RBPJ, RCC1, RCC2, RCN2, RCOR1, RECQL4, RESF1, RFC1, RFC2, RFC3, RFC4, RFC5, RFWD3, RGPD1, RGPD8, RGS12, RHOA, RHOT1, RHOT2, RICTOR, RIF1, RINT1, RIOK3, RIOX2, RIPK4, RLIM, RMND5A, RNASEH2A, RNF10, RNF126, RNF130, RNF138, RNF2, RNF20, RNF213, RNF40, RNH1, RNPEP, RNPS1, RO60, RPA1, RPA2, RPA3, RPAP1, RPAP3, RPL10, RPL10A, RPL11, RPL12, RPL13, RPL14, RPL15, RPL17, RPL18, RPL18A, RPL19, RPL21, RPL22, RPL22L1, RPL23, RPL23A, RPL24, RPL26, RPL27, RPL27A, RPL28, RPL3, RPL30, RPL31, RPL32, RPL35, RPL37A, RPL38, RPL4, RPL5, RPL6, RPL7, RPL7A, RPL8, RPL9, RPLP0, RPLP1, RPLP2, RPN1, RPN2, RPP30, RPP38, RPP40, RPRD2, RPS10, RPS11, RPS12, RPS13, RPS14, RPS15, RPS15A, RPS16, RPS17, RPS18, RPS19, RPS2, RPS20, RPS23, RPS24, RPS25, RPS26, RPS27, RPS27L, RPS28, RPS3, RPS3A, RPS4X, RPS5, RPS6, RPS7, RPS8, RPS9, RPSA, RPUSD2, RRBP1, RRM1, RRP12, RRP1B, RSAD1, RSU1, RTCA, RTCB, RTEL1, RTKN, RTRAF, RUVBL1, RUVBL2, S100A11, SAAL1, SACK1H, SAE1, SALL2, SAMD1, SAMHD1, SAP130, SAP30, SAP30L, SARS2, SART1, SART3, SATB2, SAV1, SBF1, SBF2, SCAF1, SCAPER, SCFD1, SCNM1, SCO2, SCRIB, SDF2L1, SDF4, SDHA, SDHB, SEC13, SEC16A, SEC22B, SEC23A, SEC23B, SEC24B, SEC24C, SEC31A, SEC61A1, SEC61A2, SEC63, SECISBP2, SENP1, SENP2, SENP3, SENP6, SERAC1, SERBP1, SERPINH1, SESN2, SET, SETD1A, SETD2, SETD5, SETDB1, SETX, SF1, SF3A1, SF3A2, SF3A3, SF3B1, SF3B2, SF3B3, SF3B4, SF3B5, SF3B6, SFPQ, SFXN2, SFXN4, SGPL1, SH2B1, SH3PXD2A, SHANK3, SHCBP1, SHKBP1, SHMT1, SHMT2, SHPRH, SIMC1, SIN3A, SIN3B, SINHCAF, SIPA1L2, SIRT1, SKIC2, SKIC3, SKIC8, SKP1, SLC16A1, SLC1A5, SLC25A1, SLC25A10, SLC25A11, SLC25A12, SLC25A13, SLC25A22, SLC25A3, SLC25A30, SLC25A4, SLC25A5, SLC25A6, SLC3A2, SLIT2, SLK, SLU7, SLX4, SLX9, SMAD1, SMAD5, SMARCA1, SMARCA4, SMARCA5, SMARCB1, SMARCC1, SMARCC2, SMARCD2, SMARCE1, SMC1A, SMC2, SMC3, SMC4, SMC6, SMCHD1, SMG5, SMG7, SMG8, SMN2, SMTN, SMU1, SMYD3, SNAP29, SND1, SNRNP200, SNRNP40, SNRNP70, SNRPA, SNRPA1, SNRPB, SNRPB2, SNRPC, SNRPD1, SNRPD2, SNRPD3, SNRPE, SNRPF, SNU13, SNW1, SNX18, SNX2, SNX27, SNX33, SNX5, SNX9, SON, SP2, SPAG9, SPART, SPATA13, SPATS2, SPC24, SPC25, SPEN, SPHK2, SPICE1, SPIRE1, SPNS1, SPTAN1, SPTBN1, SPTLC1, SPTLC2, SPTY2D1, SQSTM1, SRBD1, SREBF2, SRGAP1, SRGAP2, SRP14, SRP68, SRP72, SRP9, SRPK1, SRPRB, SRR, SRRM1, SRRM2, SRRT, SRSF1, SRSF11, SRSF3, SRSF9, SSB, SSBP1, SSR1, SSR3, SSR4, SSRP1, ST13, STAG2, STARD3NL, STAT1, STAT3, STAU1, STAU2, STIP1, STK3, STK39, STMN1, STOML2, STRAP, STRN, STRN4, STUB1, STX18, STX5, STXBP3, SUB1, SUCLA2, SUCLG1, SUCLG2, SUDS3, SUGP1, SUGP2, SUGT1, SULF2, SUN1, SUN2, SUPT16H, SUPT7L, SUPV3L1, SWT1, SYMPK, SYNCRIP, SYNE2, TADA2B, TADA3, TAF1, TAF10, TAF1B, TAF1C, TAF5, TAF6L, TAF7, TAF9B, TAGLN2, TANC1, TARDBP, TARS1, TARS2, TASOR, TASOR2, TATDN2, TBC1D10B, TBC1D15, TBC1D4, TBC1D9B, TBCD, TBL1XR1, TBL2, TBL3, TCAF1, TCERG1, TCF25, TCOF1, TCP1, TCP11L1, TECR, TELO2, TET1, TET3, TEX10, TFAM, TFB1M, TFB2M, TFDP1, TFIP11, TFRC, TGS1, THADA, THAP4, THOC1, THOC2, THOC3, THOC5, THOC6, THRAP3, THTPA, THUMPD3, TICRR, TIGD5, TIMELESS, TIMM23, TIMM50, TIPRL, TK1, TKT, TLE4, TLK1, TLN1, TM9SF1, TMA16, TMEM11, TMEM131, TMEM165, TMEM209, TMEM263, TMEM33, TMOD3, TMPO, TMX3, TNPO1, TNPO3, TNRC18, TOLLIP, TOM1, TOM1L2, TOMM70, TOP1, TOP2A, TOP2B, TOP3B, TOR1AIP1, TOR1AIP2, TP53, TP53BP1, TP53BP2, TP53RK, TPI1, TPP1, TPR, TPRKB, TPX2, TRABD, TRAFD1, TRAP1, TRAPPC8, TRIM24, TRIM27, TRIM28, TRIM32, TRIM33, TRIM37, TRIP12, TRIP13, TRIP6, TRMT10C, TRMT112, TRMT1L, TRMT2A, TRMT44, TRMT6, TRMU, TRO, TRPT1, TRRAP, TSC2, TSEN34, TSLIG3A, TSLIG3B, TSPYL1, TSPYL2, TSPYL4, TSR1, TSSC4, TTC21B, TTC27, TTC28, TTC3, TTC33, TTC4, TTC5, TTF2, TTK, TTLL4, TUBA1A, TUBA1B, TUBA1C, TUBA4A, TUBB, TUBB2A, TUBB2B, TUBB3, TUBB4A, TUBB4B, TUBB6, TUBB8, TUBG1, TUBGCP2, TUBGCP3, TUFM, TXN, TXNRD1, TYK2, TYMS, U2AF1, U2AF2, U2SURP, UBAP2L, UBE2M, UBE2O, UBE3C, UBN1, UBN2, UBR4, UBR5, UBTF, UBXN1, UCHL5, UCK2, UCKL1, UFL1, UGGT1, UGGT2, UMPS, UNC45A, UPF1, UPF3B, UQCRC2, UQCRH, URB1, URI1, USP1, USP10, USP11, USP16, USP19, USP22, USP24, USP33, USP39, USP46, USP7, USP9X, UTP11, UTP14A, UTP15, UTP18, UTP4, UTRN, VAC14, VAPA, VAPB, VARS1, VAT1, VBP1, VCP, VDAC2, VIM, VIRMA, VPS13A, VPS33B, VPS35, VPS4A, VPS4B, VPS51, VPS53, VRK2, VWA8, WAPL, WARS1, WBP11, WDHD1, WDR11, WDR18, WDR19, WDR26, WDR3, WDR33, WDR36, WDR37, WDR48, WDR5, WDR59, WDR6, WDR62, WDR73, WDR76, WDR77, WDR81, WDR82, WIZ, WNK1, WRAP53, WRAP73, WRNIP1, WT1, WTAP, WWP1, WWP2, XAB2, XPO1, XPO5, XPOT, XRCC4, XRCC5, XRCC6, XRN1, XRN2, YARS1, YBEY, YBX1, YEATS2, YEATS4, YME1L1, YTHDC2, YTHDF2, YWHAB, YWHAE, YWHAG, YWHAH, YWHAQ, YWHAZ, YY1, YY1AP1, ZBED5, ZBTB35, ZC3H11A, ZC3H14, ZC3H15, ZC3H18, ZC3H3, ZC3HAV1, ZC3HAV1L, ZC3HC1, ZCCHC8, ZFC3H1, ZGRF1, ZIC4, ZKSCAN1, ZKSCAN8, ZMYM1, ZMYND8, ZNF100, ZNF106, ZNF107, ZNF195, ZNF207, ZNF226, ZNF234, ZNF24, ZNF251, ZNF281, ZNF282, ZNF3, ZNF318, ZNF324, ZNF414, ZNF430, ZNF445, ZNF45, ZNF451, ZNF460, ZNF512, ZNF566, ZNF574, ZNF589, ZNF592, ZNF598, ZNF629, ZNF638, ZNF644, ZNF655, ZNF687, ZNF704, ZNF746, ZNF773, ZNF81, ZNF92, ZNG1A, ZNHIT6, ZW10, ZWINT
Column: pone.0259128.s010.xlsx-BRMS1_1-229-Unnamed_0; pone.0259128.s010.xlsx-BRMS1_1-229-Unnamed_34
Caption: tag alone. A total of 15 purifications were completed and 5085 prey proteins identified (**S1 File**)  (XLSX)  Click here for additional data file

Genes (635): ABCF1, ABHD10, ACAT1, ACAT2, ACBD3, ACLY, ACTB, ACTC1, ACTL6A, ACTN4, ACTR1A, ACTR2, ADD1, ADRM1, AHCY, AIFM1, AIMP1, AK2, ALDH18A1, ALDH2, ALDH3A2, ALDOA, ALYREF, AMOT, ANP32A, ANXA2, AP2M1, ARHGDIA, ARID1A, ASNS, ATF7IP, ATIC, ATP1A1, ATP2A2, ATP5F1A, ATP5F1B, ATP5F1C, ATP5IF1, ATP5MG, ATP5PD, ATP5PF, ATP5PO, ATP6V1A, BAG3, BAG4, BAG6, BLMH, BRD4, BRMS1, BTF3, BTF3L4, BUB3, C11orf58, C1QBP, CACYBP, CAD, CALM2, CANX, CAP1, CAPZA1, CAPZB, CBR1, CBX3, CCAR1, CCAR2, CCDC47, CCDC97, CCT2, CCT3, CCT4, CCT5, CCT6A, CCT7, CCT8, CD2BP2, CDC37, CDC5L, CDK1, CDK11B, CDK5, CDV3, CERS2, CFL1, CHD4, CHID1, CKAP5, CKB, CKMT1A, CLTA, CLTC, CNN3, CNOT1, CNOT12, CNOT2, COLGALT1, COPA, COPB1, COPB2, COPE, COPG2, COPS6, CORO1B, CPSF2, CPSF3, CPVL, CRKL, CRTAP, CS, CSE1L, CSNK2A3, CSNK2B, CSTB, CTNNA1, CTPS1, CTSD, CTTN, CWC27, CYB5R3, CYCS, DARS1, DCAF7, DCD, DCTN1, DCTN2, DCTN4, DCTPP1, DDB1, DDX17, DDX21, DDX39B, DDX3X, DDX41, DDX42, DDX46, DDX5, DDX6, DEK, DHX15, DHX16, DHX9, DLAT, DLD, DLST, DNAJC10, DNAJC7, DPF2, DUT, DYNC1H1, DYNC1I2, DYNC1LI1, DYNC1LI2, DYNLL1, ECHS1, ECI1, EDC3, EDC4, EEA1, EEF1A1, EEF1B2, EEF1D, EEF1G, EEF2, EFTUD2, EIF1, EIF1AX, EIF2S1, EIF3A, EIF3B, EIF3C, EIF3D, EIF3E, EIF3F, EIF3G, EIF3H, EIF3I, EIF3L, EIF4A1, EIF4A2, EIF4A3, EIF4B, EIF5, EIF5A, EIF5B, ELOB, ENAH, ENO1, EPRS1, ERH, ERP29, ETFA, EZR, FASN, FAU, FKBP4, FLNA, FLNB, FN3KRP, G3BP1, GANAB, GAPDH, GART, GATAD2B, GBF1, GCN1, GDI2, GLO1, GLRX3, GLUD1, GOT2, GPI, GPKOW, GRB2, GRPEL1, GRWD1, GSTP1, GTF2I, GYS1, H1-10, H1-2, H2AC18, H2AZ1, H2BC18, HADH, HADHA, HADHB, HBS1L, HCFC1, HDAC1, HDAC2, HDGF, HIBADH, HINT2, HMGA1, HMGB1, HNRNPA1, HNRNPA2B1, HNRNPAB, HNRNPC, HNRNPD, HNRNPF, HNRNPH1, HNRNPK, HNRNPL, HNRNPM, HNRNPR, HNRNPU, HNRNPUL1, HPRT1, HSD17B10, HSD17B4, HSDL2, HSP90AA1, HSP90AB1, HSP90B1, HSPA1B, HSPA2, HSPA4, HSPA4L, HSPA8, HSPA9, HSPD1, HSPE1, HSPH1, HUWE1, HYOU1, IARS1, IDH3A, IGF2BP1, IGF2R, IK, ILF2, ILF3, ILKAP, IMMT, IMPDH2, IPO5, IPO7, IRS4, ITCH, JPT1, KCTD12, KDM1A, KGD4, KHDRBS1, KHSRP, KIF5B, KLC1, KPNA1, KPNA2, KPNA3, KPNB1, KPRP, KTN1, LARP1, LARS1, LDHA, LDHB, LMNB1, LRPPRC, LRRC47, LSG1, LUC7L2, LUC7L3, MACROD1, MAP4, MAPRE1, MARCKS, MATR3, MCCC2, MCM3, MCM5, MCM6, MCM7, MDH2, MDN1, MFAP1, MIF, MRPL11, MRPL12, MRPL22, MRPS11, MRPS35, MRTO4, MSH2, MTA2, MTHFD1, MTREX, MYH10, MYH9, MYL6, NAA15, NACA, NAP1L1, NAP1L4, NCAPD2, NCAPH, NDUFS1, NELFA, NELFB, NELFCD, NELFE, NIPSNAP1, NIPSNAP2, NME1, NME1-NME2, NMT1, NONO, NOSIP, NPM1, NSF, NSUN2, NT5DC2, NTPCR, NUCKS1, NUCLEOLIN, NUDT21, NUP133, NUP153, NUP188, NUP210, NUP214, NUP50, OAT, OGDH, P3H1, P4HA1, P4HB, PA2G4, PABPC1, PABPC3, PABPC4, PAICS, PARP1, PCBP1, PCBP2, PCMT1, PCNA, PDCD6IP, PDE12, PDHA1, PDHB, PDIA3, PDIA4, PDIA6, PEBP1, PELP1, PFN1, PFN2, PGAM1, PGK1, PGRMC1, PHB1, PHB2, PHGDH, PITRM1, PKM, PKN2, PLOD1, PLOD3, PLS3, PNP, POLD2, PPIA, PPIB, PPIL4, PPM1G, PPP1CA, PPP1CB, PPP2CB, PPP2R1A, PPP2R2A, PPP6R1, PQBP1, PRDX1, PRDX2, PRDX3, PRDX4, PRDX6, PRKCSH, PRKDC, PRMT1, PRMT5, PRPF4, PRPF8, PRPS1, PRRC2C, PSAT1, PSMA1, PSMA6, PSMA7, PSMB1, PSMB4, PSMC1, PSMC2, PSMC3, PSMC4, PSMC5, PSMC6, PSMD1, PSMD11, PSMD12, PSMD13, PSMD2, PSMD3, PSMD4, PSPC1, PTBP1, PTCD3, PTMA, PUF60, PYCR1, RAB14, RAB1B, RAB2A, RAB5C, RAB7A, RACK1, RAD23B, RAE1, RAN, RANBP1, RANBP2, RANBP3, RARS1, RBBP4, RBBP7, RBM10, RBM12, RBM39, RCC2, RCN2, RCOR1, RHOA, RNF138, RO60, RPA1, RPIA, RPL21, RPL22, RPL23, RPL27, RPL27A, RPL3, RPL5, RPL8, RPLP0, RPLP1, RPN1, RPS10, RPS11, RPS12, RPS13, RPS14, RPS16, RPS17, RPS18, RPS19, RPS2, RPS21, RPS23, RPS24, RPS28, RPS3, RPS3A, RPS4X, RPS5, RPS6, RPS8, RPS9, RPSA, RRM1, RTCB, RTN4, RUVBL1, RUVBL2, SART3, SCAF4, SDHA, SEC16A, SEC23A, SEC23B, SEC63, SERBP1, SERPINH1, SF1, SF3A1, SF3B1, SF3B2, SF3B3, SFPQ, SLC1A5, SLC25A13, SLC25A3, SLC25A5, SLC3A2, SLC4A1AP, SMARCA4, SMARCE1, SMC1A, SMC2, SMC3, SMC4, SMU1, SNRNP200, SNRNP40, SNRNP70, SNRPA, SNRPA1, SNRPB, SNRPD1, SNRPD2, SNRPD3, SNX27, SPAG9, SPTAN1, SPTBN1, SRRM2, SRRT, SRSF11, SSB, SSBP1, SSR4, STIP1, STMN1, STOML2, STRAP, SUB1, SUCLG1, SUPT6H, SYMPK, TACO1, TAF10, TAGLN2, TARDBP, TBC1D10B, TCAF1, TCOF1, TCP1, TFG, TIA1, TKT, TLN1, TMEM263, TMPO, TNPO1, TOMM70, TP53, TPI1, TPP1, TPR, TPT1, TRAP1, TRIM28, TRIP6, TSR1, TUBA1B, TUBA1C, TUBB, TUBB2B, TUBB4B, TUBB6, TUBG1, TUFM, TXN, U2AF2, UBAP2L, UBR4, UBR5, UGGT1, USP11, USP7, UTRN, VARS1, VAT1, VCP, WARS1, WBP11, WDR26, WDR77, WDR82, WWP2, XPO1, XRCC5, XRCC6, XRN2, YARS1, YBX1, YWHAB, YWHAE, YWHAG, YWHAQ, YWHAZ, ZC3HAV1L, ZNF24, ZYX
Column: pone.0259128.s010.xlsx-BRMS1_230-246-Unnamed_0; pone.0259128.s010.xlsx-BRMS1_230-246-Unnamed_34
Caption: tag alone. A total of 15 purifications were completed and 5085 prey proteins identified (**S1 File**)  (XLSX)  Click here for additional data file

Paper: PMC8598058 (part 4 of 6)
